Paper: PMC12066244 (part 1 of 11)
Gene lists read by software from the paper's tables and supplementary files (Rummagene). Names were converted to human gene symbols, whatever the organism studied; row order is not kept.

Column: FSN3-13-e70239.nxml-TABLE_1-Species
Genes (8): COL2A1, GAPDH, IL13, IL1B, IL4, MMP13, MMP3, TNF

Column: FSN3-13-e70239-s001.xlsx-2-Unnamed_3
Genes (232): AASDH, ABCF2, ACHE, ADH6, ADRB2, AGO3, AKR1B10, ALOX5, AMN1, AMY1C, ARHGDIG, ASMTL, ATAD2, ATAD5, ATRIP, BEST4, BPIFA2, BRD3, C4BPA, CACNA1E, CAPN11, CARNMT1, CAT, CCNL1, CCT5, CDC25A, CDC45, CES1, CGNL1, CHIT1, CHPT1, CILP, CLSTN3, CLTB, CNTROB, COLQ, COX5A, CRISP3, CTH, CYB5R3, CYP17A1, CYP26B1, CYP2A13, CYP2C19, CYP3A4, CYP8B1, DEK, DHDDS, DHRS2, DHX9, DNAJB4, DUSP9, DYNC1H1, E2F4, EBP, ECI1, EDDM3B, EN1, EN2, ENO3, ENPP1, ENPP6, ETFDH, ETHE1, F9, FA2H, FAT1, FBXO3, FKBP14, FKBP1B, FMNL1, FNTA, FTSJ3, GAA, GCKR, GCM2, GGN, GGPS1, GGTLC2, GLDC, GLG1, GLIPR1, GLRA3, GLRX2, GNA15, GNAS, GOSR1, GPCPD1, GPT2, GPX8, GSE1, HADHA, HPDL, HPGD, HPX, HSPA13, HTR3A, IDH2, IDH3G, IGFBP3, IMPA2, IPO8, IRS2, KCNH1, KIF22, KL, KNL1, LAD1, LCMT1, LIN28B, LRCH4, LSM7, LYSMD3, MAGT1, MAP3K3, MCTP1, MED9, METAP1D, MIS18A, MITF, MLX, MMP2, MN1, MORN4, MOXD1, MT4, NDOR1, NDUFB9, NEK2, NFE2L1, NFIB, NOP56, NOX3, NPFFR2, NR1H2, NR1H4, NUDT5, NUS1, ODAM, ODC1, OR2Y1, OXCT1, OXNAD1, P4HB, PARD3, PCCA, PCLAF, PCSK7, PDE7B, PDK2, PDS5B, PDSS1, PEPD, PFKFB1, PFKL, PGLYRP1, PHF14, PIWIL2, PKD1, PKD2L2, PKDCC, PKLR, PLAAT5, PMM2, PNLIP, POLR1H, PPIC, PPID, PPWD1, PRDX5, PRKAR2B, PRKN, PRSS3, PRTFDC1, PSORS1C2, PTGES, PTGS1, PYGM, RAB41, RALBP1, RARB, RASL11B, RASL12, RFFL, RHCE, RHPN1, RINT1, RPS28, RRAGA, SDR16C5, SERBP1, SERPINB13, SGPP1, SLC17A5, SLC26A5, SLC30A10, SLC35F6, SLC45A1, SND1, SNN, SOCS5, SPEN, SPRTN, SQLE, STX1A, SUGP1, TAF1L, TAF8, TAS2R60, TBX2, TCERG1L, TECR, TECRL, TIMP2, TMLHE, TMPRSS11D, TRAPPC11, TRIM11, TTPA, TWIST1, UBE2L6, UBE2M, UGT3A2, UGT8, VEZF1, VPS13B, VWF, XPA, YBX3, ZC3H6, ZIC3, ZRANB2

Column: FSN3-13-e70239-s001.xlsx-2-Unnamed_4
Genes (248): AADACL3, ABCB7, ABCF2, ACOT2, ADH6, ALAS2, ALG2, ALLC, ALOXE3, AMN1, AMY2B, ANGPTL4, ANO3, ARHGDIB, ASMTL, ATP1A2, ATR, AZU1, BMP5, C4A, CAMK1, CAMK2B, CAPN7, CARNMT1, CAT, CCKBR, CCNO, CD276, CDKN3, CDYL, CEACAM8, CES1, CES5A, CHD6, CHRNA1, CHUK, CLTB, COLQ, COPB1, COPB2, COQ6, COQ7, CPS1, CREBBP, CTNNB1, CTSS, CUL1, CYB5A, CYB5R3, CYP17A1, CYP26A1, CYP2A13, CYP2J2, CYP3A4, DHRS2, DHX36, DMRTA1, DNAJC10, DOT1L, DRG2, DTD1, EBP, EFNA5, ENO4, ETFA, ETHE1, F9, FA2H, FARSA, FCGR2A, FDPS, FMNL1, FNTA, FOXI2, FZD10, GABRA5, GCM1, GDPD3, GFUS, GGA1, GGPS1, GGTLC2, GIP, GK5, GLIPR1, GLS2, GNAL, GNAS, GOSR1, GPR149, GPT, GYG1, H2BC12, HDC, HERC5, HEY1, HK2, HKDC1, HMGCS1, HPD, HPX, HSD3B1, HSPA1B, IBA57, IDH2, IFNG, IGFBP3, IMPA2, IPO8, KCNH4, KCTD19, KDM1A, KIF4B, KL, KLHL27, LCMT1, LIN28B, LINS1, LONP1, LRTOMT, MAFB, MAPK4, MBOAT4, MDH1, MED26, METTL1, MIOX, MIS18A, MLLT1, MOG, MRPL3, MRPS5, MS4A13, MT-CO2, MTPAP, MYZAP, NDOR1, NDST1, NDUFA2, NEDD9, NEK2, NF1, NFKBIA, NKX6-1, NOP56, NOS3, NOX4, NPC1L1, NPFF, NSDHL, NUP214, OSTF1, PADI3, PARVA, PATE1, PCBP1, PDCL2, PDK2, PDP1, PDSS1, PFKFB1, PGLYRP1, PGM3, PHIP, PKMYT1, PLD5, PLK1, PLK2, PMAIP1, PMM1, PPID, PPIE, PPP2R2D, PPWD1, PRDX5, PRKN, PRPS1L1, PRRC2C, PRSS54, PSMA7, PTGS1, RAB3D, RAD51D, RASL11B, RBFA, RBM5, REEP6, REM1, RETREG1, RHPN1, RPIA, RPS12, RPS29, SBSN, SCAMP3, SCD5, SCO1, SDHA, SDR16C5, SELP, SERPINB3, SFN, SFTPA2, SI, SLC13A5, SLC14A1, SLC18A3, SLC26A5, SLC35F6, SLC36A4, SLC3A1, SLC3A2, SLC45A1, SMPDL3A, SNAPC4, SNRNP35, SOCS6, SPEN, SPTBN4, SREBF1, STAB1, STIL, STMN4, SYT3, TAS2R60, TBC1D10B, TBXA2R, TECRL, TESC, TMED7-TICAM2, TRAPPC11, TSPAN18, TUBB2A, TUBB3, TWIST1, TYR, UBD, UBE2E1, UGT3A2, UGT8, UNC45B, VSIG4, XPO5, XYLB, ZC3H3, ZDHHC11, ZNF347, ZRANB2

Column: FSN3-13-e70239-s001.xlsx-2-Unnamed_5
Genes (232): ABCA13, ABCA6, ABCC2, ABCC9, ABCF2, ABTB3, ACADS, ACOT13, ACSM4, ACTN1, ADD1, ADH6, AFG2A, AGXT, AK5, ALDH16A1, ALDH1B1, ALOXE3, AMN1, AMY1A, ANAPC1, ANKRD45, APOB, AR, ARHGAP5, ARHGDIG, ARHGEF1, ARL5B, ATP4A, AXL, AZU1, B3GALT4, BACE1, BCL2L1, BET1L, BRD3, BZW1, C2orf81, CA12, CACNB4, CAPN2, CAPN7, CAT, CC2D1A, CCDC83, CCKBR, CCNG2, CCNO, CD69, CDH11, CDYL, CES1, CHPT1, COLQ, COPB1, COQ2, COQ6, CSDC2, CSNK2A2, CTNND1, CTRB1, CUTC, CYB5R1, CYB5R3, CYP17A1, CYP26A1, CYP2C19, CYP2J2, CYP4Z1, DHRS2, DLST, DNAJC10, DNAJC15, DNAJC16, DOT1L, DPYSL3, E2F3, E2F4, EBF4, EBP, ECI1, ENOSF1, ENPP4, ETFA, ETV6, EXT2, FDPS, FEN1, FKBP14, FOXJ2, FOXRED1, FPGS, G6PC1, GCM1, GEN1, GFUS, GGTLC2, GHSR, GKN1, GLIPR1, GLRA2, GLS2, GLTPD2, GNRHR, GPD1, GPR149, GSPT1, GSTA2, GTF2A1, GUCY2C, GYG2, H3C15, HBZ, HK3, HMOX1, HPGD, HPX, IDH2, IDI2, IGFBP1, IMPA2, IRS2, ITIH1, KCNE2, KCNK7, KCTD19, KDM1A, KIF4B, KL, KLHDC2, LEP, LGSN, LRTOMT, MAPK10, MAPRE1, MAT2A, MBNL3, MDH2, MOCS1, MPRIP, MRPL19, MRPL3, MRPS14, MT-CO1, MVD, NAP1L2, NBL1, NEK2, NOCT, NOP56, NPC1L1, NPR2, NSDHL, NUDT5, NUS1, ODAM, OR10J5, OR2T27, P4HTM, PCSK1, PDE8B, PDK2, PDP1, PDSS1, PEX19, PHGDH, PIKFYVE, PKDCC, PLXNA1, PMEL, PNLIP, PNPLA7, POLI, PPIB, PPIE, PPIF, PPIG, PPWD1, PRDX5, PREP, PRPF4, PRSS54, PSMA8, PTGS1, PTPN23, PTPRN2, PUF60, RAB3A, RAD51C, RAX, RBL2, RBM14, RFX6, RGS16, RPL10L, RRH, RSPH4A, SERPINB3, SGPP2, SH2D1A, SIRT6, SLC35B3, SLC36A2, SLC7A14, SMARCAL1, SMC2, SMIM1, SMYD5, SNRNP35, SPAM1, TARS2, TBX2, TCEA3, TDRD15, TERT, TMLHE, TMPRSS11D, TOP1, TRIM47, TRPA1, TSPAN6, TTC7B, TWIST1, UBE2N, UEVLD, UGT3A2, UGT8, UPK3A, UQCRC2, VPS4A, XPO5, ZNG1B

Column: FSN3-13-e70239-s001.xlsx-2-Unnamed_6
Genes (233): AADACL3, AANAT, ABHD16A, ACAD9, ACP3, ADD2, ADH6, AGO4, AGXT, AKR1E2, ALAS2, ALDH1B1, ALDH9A1, ALDOC, ALOX12B, AMY2B, ANPEP, APOA4, APOB, ARFGEF1, ATG4C, ATL1, AZU1, BACE1, BANF2, BEST4, BMAL2, CA13, CASP3, CAT, CCND1, CCNG2, CD2BP2, CD53, CDKN3, CEL, CERS2, CES1, CES2, CFI, CLIC2, CNN2, COLQ, COQ6, COQ7, CTBP1, CTNNB1, CTNNBL1, CTNND1, CTRB1, CTSA, CTSE, CXCL12, CYB5R3, CYP17A1, CYP2C19, CYP2C8, CYP4V2, CYP4Z1, CYP51A1, DEFB108B, DHDDS, DIS3L, DMGDH, DNAJC10, DOT1L, DUSP10, ECI1, EIF3K, EIF4E, ENO1, ENOSF1, ERI3, ETFA, EXTL3, FASLG, FCHO2, FDPS, FNTA, FOS, FOXI2, FOXRED1, GAPDH, GEMIN5, GLA, GLIPR1, GLRA1, GNAL, GPR149, GSR, GSTK1, GUK1, H2AC13, H2BC12, H3-3B, HADHA, HHEX, HIPK3, HK2, HMGCS1, HPX, HSD17B14, HSDL1, HSP90AA1, IDH2, IDI1, IGFBP3, IL1B, IMPA2, INVS, IPO7, KDM6A, KIF7, KLRF2, KNG1, LEPR, LIN28B, LONP1, LYPLA2, MCCC1, MDH2, METAP2, MKI67, MKRN2, MRPL3, MT2A, MVD, MYCN, MYO6, NANP, NDOR1, NDST1, NEK2, NEK9, NKTR, NOX1, NPY1R, NTMT2, ODAM, OR2G3, OR2T27, PCBP3, PDE8A, PDSS2, PEBP4, PGS1, PKDCC, PLD2, PLPP5, PNPO, POLR2I, PON1, POR, POTEI, PPIAL4D, PPIE, PPWD1, PREP, PRKAR2A, PRKN, PRMT7, PRPS1L1, PRTFDC1, PSEN2, PSMD9, PTGS1, PUM3, RAB11FIP1, RAX, REM1, RETSAT, RGS16, RHOD, RPL24, RPS13, RRH, S1PR1, SALL4, SCCPDH, SCO1, SDHA, SDHB, SERPINB1, SFI1, SFN, SGPP1, SHBG, SIGLEC6, SIRT6, SLC11A2, SLC22A11, SLC23A3, SLC30A2, SLC30A9, SLC7A14, SLC7A4, SLC9C1, SNAPC4, SPICE1, SRR, SSR2, SULT1B1, TACC1, TAF1L, TAS2R60, TBCEL, TDRD15, TFE3, TGFBI, TMEM67, TMPRSS13, TNNC1, TOP1, TUBB2A, TWIST1, UBE2D2, UBE2M, UBE2N, UBE2Z, UCP2, UGT8, UNG, UPRT, UQCRC2, USP5, VBP1, VNN2, VPS18, VRK1, WFDC2, XPO5, ZIC3, ZRANB2

Column: FSN3-13-e70239-s001.xlsx-2-Unnamed_7
Genes (236): AADACL3, ABCA13, ABCC1, ABHD12, ACOT13, ACSM6, ADAMTS3, ADD2, ADH1A, AGO2, AKR1B1, ALDH1A1, ALDH1B1, ALDH8A1, AMT, AMY2B, ANKRD45, ANPEP, ARL5B, ASAH1, ASIC5, ATAD2B, ATG4C, ATP5MC3, AZU1, C2orf81, CA11, CACNB4, CAMK1, CAPN5, CAT, CDC14A, CDC25C, CDK12, CDK2AP2, CDK5R1, CERS3, CES1, CHCHD5, CHD3, CHMP3, CLCN7, CLSTN1, COLQ, COQ6, CP, CREBBP, CRISP2, CRYGD, CSAD, CSDC2, CTNND1, CTSE, CYB5B, CYB5R1, CYBB, CYC1, CYP17A1, CYP20A1, CYP2C19, CYP4V2, DAW1, DDX5, DESI2, DLG3, DNAJC10, DNAJC15, DOT1L, DPYSL3, E2F4, EBF2, ECI1, EDIL3, EMP1, ENO4, ENOSF1, EPHX2, ERCC6L, ETFA, EXT2, F2, FA2H, FBXO11, FDPS, FKBP7, FOS, GATA1, GDF15, GEN1, GGPS1, GLA, GNAS, GNL2, GOT2, GPD1L, GPI, GPR39, GPRC5D, GPX3, GSTA1, GSTO1, H1-4, HEY2, HMGCS2, HOGA1, HPGD, HSD17B7, HSF2, HSPA5, IDH2, IGFBP3, IL1A, IL1B, IMPA2, IRAK4, ITPR1, JPH1, KCNC3, KCNH2, KCNK5, KDM1A, KDM3B, KIF27, KIF5B, KLHDC2, KLK8, KMT2D, LARS1, LGALS1, LONP1, LRTOMT, MAK16, MAPK11, MASP2, MATK, MCEE, MECP2, MED28, MGAT5B, MMP24, MPO, MSR1, MT-ND4, MVD, NDOR1, NDUFA2, NEK2, NEK9, NOX3, NPC2, NPPB, NR1H2, NRAS, NSDHL, OGA, OR10J1, OR10J5, OR51E1, OXSM, PARVA, PCBP2, PCDHGA5, PDCL, PDSS1, PDSS2, PEBP4, PGK1, PLAAT5, PLD1, PLD4, PLXNA1, POLK, POSTN, PPID, PPIF, PPTC7, PRC1, PREP, PRKAR2A, PRKN, PRX, PTGS1, PYROXD2, RARA, RDH5, RNF38, RRH, RRM2B, RUVBL1, SDC2, SDR42E1, SDS, SELP, SEPTIN6, SH2D1A, SHB, SI, SIRT6, SLC14A2, SLC26A5, SLC30A1, SLC30A8, SLC35G1, SLC9C1, SLCO1B3-SLCO1B7, SMYD5, SNAPC4, SNRNP70, TADA2B, TBCEL, TCEA1, TFEC, TIMP1, TNNC1, TOP1, TOP2B, TPSD1, TRMT9B, TRPV1, TUBB2A, TWIST1, TYW1, UBB, UBE2D3, UBE2M, UBE2Z, UCKL1, UEVLD, UGT1A9, UGT2B7, UGT8, UQCRC2, VRK1, XPC, ZNF407, ZNF92

Column: FSN3-13-e70239-s001.xlsx-2-Unnamed_8
Genes (233): AADACL3, AASDH, ABCA5, ABCC9, ABHD17C, ACAT1, ACO2, ACP3, ACSS2, ADGRA1, ADGRG2, ADGRL2, ADK, AFG2A, AKR1E2, ALAD, ALDH1A3, ALDH1B1, ALOX15B, APOD, AQP4, AR, ARHGDIB, ASMT, ASMTL, ASPN, AWAT2, BACE1, BAX, BCHE, BCL2L1, BCO1, BEST3, C2, C3orf52, CA11, CA8, CARNMT1, CDK12, CES1, CHADL, CHEK1, CHMP3, CLCN2, COPG1, CPS1, CREBBP, CRY1, CTRB1, CTSD, CTSF, CTSL, CXCL12, CYB5R3, CYB5R4, CYP17A1, CYP20A1, CYP26A1, CYP26B1, CYP2C19, CYP4V2, CYP4Z1, CYP51A1, DAW1, DDX28, DDX39B, DECR1, DHDDS, DIS3, DLAT, DMGDH, DNAJC25-GNG10, DOLPP1, DPP7, DUOX1, DUSP4, EBF1, ECI1, EDIL3, EIF1, ENO4, EPC2, EPHA8, ERI3, ESD, ESPN, ESPNL, ETFA, ETV6, F2, FAAH, FADS2, FANCD2, FGGY, FMO2, FTSJ3, GAPDH, GEN1, GFUS, GGPS1, GINS1, GK2, GLIPR1, GLIPR2, GNAL, GNPDA2, GOT2, GPHN, GPX2, GPX3, GPX7, GUK1, HBB, HCAR2, HMGCR, HMGCS2, HPGD, HSPA1B, IDH2, IGLL1, IKBKB, IL1B, INSR, IRAK2, IRAK4, IRS1, KDM1A, KDM4C, KIRREL2, KLHDC2, KNG1, LARS1, LASP1, LDHAL6B, LIN28B, LSM1, MAP3K5, MCAT, MEMO1, MMP9, MRPS10, MSN, MT2A, NECTIN3, NOX4, NT5E, OPN1SW, OR2T1, OR51E1, OXSM, PANK2, PARVB, PCMTD1, PCSK2, PDCL3, PDE10A, PDE2A, PDSS1, PDSS2, PES1, PFN2, PGRMC2, PIWIL4, PLAAT5, PLD2, PLK1, PM20D2, PNLIP, PRKN, PTP4A2, PTPN12, PYGL, QPRT, RAB15, RBP1, RDH13, RDH5, RETSAT, RHOD, RINT1, RPL13A, RPS13, RRH, RRM2B, RSL24D1, SAG, SCD5, SCT, SDC2, SDS, SELL, SELP, SERPINA5, SHMT1, SLC11A2, SLC16A11, SLC22A11, SLC25A4, SLC26A5, SLC32A1, SLC35A1, SLC36A3, SLC5A1, SLC7A14, SORD, SPTBN5, SREBF1, STX19, TAF9B, TBC1D2B, TCEA2, TCP1, TDO2, TDRD15, TGM5, TLE1, TMPRSS13, TOP1, TRHDE, TRIM22, TRIM37, TUBA8, TUBB2A, TUBB8B, TYR, UBE2D2, UBE2M, UCKL1, UEVLD, UGT2B7, UMPS, UQCRC2, VPS18

Column: FSN3-13-e70239-s001.xlsx-2-Unnamed_9
Genes (224): AADACL3, ABCA13, ABCB6, ACHE, ACMSD, ACOX2, ADCY2, ADGRG6, ADORA2A, AGMO, AGRP, AK3, ALDH1A3, ALDH1B1, ALOX12, ALOX12B, AMPD2, ANKRD45, APMAP, APOE, APRT, ASMT, ATP7A, AZU1, BCHE, BCO2, BDH2, BDNF, BEST3, C2orf81, C8A, CA11, CA13, CA8, CAPN13, CAST, CCKBR, CCND1, CCT4, CES1, CHD7, CIMAP1A, CLCN3, CMTM1, COMTD1, COQ6, CREBBP, CTDSPL, CTSE, CYB5R1, CYB5R4, CYP17A1, CYP26B1, CYP2C19, CYP2S1, CYSLTR2, DDX59, DECR1, DGKQ, DHDDS, DHODH, DMGDH, E2F2, EBF2, EIF4E, ELSPBP1, ENDOV, ENO4, ENOSF1, EPHA2, EPRS1, ERI3, ESS2, ESYT3, FBXO2, FBXO45, FFAR1, FKBP3, FKBP6, FKBP7, FMO2, FOXD2, FPGS, G6PC1, GFOD1, GFUS, GGPS1, GIN1, GLA, GNE, GOT2, GPD2, GRK6, GRPEL2, GSTZ1, GUCY2C, GXYLT2, HADHA, HKDC1, HMGCR, HSPA1B, HYAL4, IDH2, IL1B, IRAK4, KCNG4, KIF23, KL, LDHA, LDHAL6A, LEO1, LEPR, LONP1, LTA, MAOB, MAP3K11, MAPK7, MAPRE2, MASP2, MBNL1, MCEE, MDH2, METAP1, MLLT10, MTARC2, MVD, MYCN, NADSYN1, NAP1L3, NLRP3, NOX1, NOX5, NPEPL1, NSDHL, NSUN3, OCA2, ODAM, OGDH, OR10J5, PCCB, PDIA2, PDIA3, PDK4, PDSS1, PDSS2, PLCD4, PNPLA5, PNPLA6, POLR3K, PPARD, PPIL4, PRDX2, PRKACG, PRKCA, PRRC2C, PRTN3, PSEN2, PTP4A2, PUM3, PYGB, QPCTL, RAD51C, RDH10, RDH11, RECK, RETSAT, RHOD, RND2, RPLP2, RPS27A, RRS1, RSL1D1, RUSC1, RXFP2, SALL1, SAMM50, SBDS, SDS, SEC22C, SERPINB10, SIRT6, SLC11A2, SLC13A2, SLC25A27, SLC25A4, SLC2A2, SLC35B3, SLC45A3, SLC51B, SLC7A2, SLC9A2, SLC9C1, SMC3, SORL1, SRM, STAB2, STX11, SUB1, SUFU, SUGT1, TAL1, TAS2R16, TAT, TDRD15, TFF1, TMPRSS13, TOP2B, TPSD1, TRPM8, TUBB8B, TUBE1, TUBG1, UBA1, UBE2M, UBE4B, UCP2, UGT1A5, UGT1A9, UMPS, UNC119B, UQCRC2, WDR5B, WRNIP1, ZDHHC6

Column: FSN3-13-e70239-s001.xlsx-2-Unnamed_10
Genes (223): ABCA2, ABCC4, ACMSD, ACYP2, ADA, ADCY2, ADD3, ADH1A, ALDH1B1, ALDH9A1, ALDOB, ALS2, AMY1B, ANPEP, AOPEP, ARF5, ARSG, ATP5MC2, ATP5PO, ATP6V1B2, ATP7A, BCO1, BCO2, BDH2, BTRC, CA12, CA2, CA5A, CBR3, CCNB1, CD5, CERS2, CHCHD5, CHMP3, CHMP4B, CHRM4, CLCNKB, CLGN, CLPS, CNOT2, COG6, COMTD1, CREBBP, CRISPLD2, CRLS1, CTSF, CYB5R1, CYBB, CYGB, CYP26A1, CYP2C19, CYP2S1, CYP4A22, CYP4V2, DBH, DCHS1, DCN, DDX4, DECR1, DHCR24, DIMT1, DIP2A, DLL1, DNAJC7, DPM3, DRD2, EBF4, EN2, ENO3, ENOX1, EPB41L2, ERCC2, FADS2, FAR1, FDPS, FKBP3, FLT3, FOXI2, FOXRED1, GEN1, GGPS1, GLIPR2, GLTPD2, GMNN, GNAL, GNPNAT1, GOLPH3L, GOT2, GPHN, GPM6B, GPX3, GSTP1, HBD, HCFC2, HDC, HEPHL1, HPGD, HSD17B14, HSPA12A, HSPA1B, HSPA5, IFFO2, ING5, ITPR2, KCNA4, KIAA1217, KIF24, KIRREL2, KL, KLK8, LACTB, LARS1, LIAS, LIM2, LIPA, LIPJ, LONP1, MAP3K11, MAPK1, MAPRE3, MBOAT1, MCEE, MDH1B, MDH2, MEMO1, MGAM, MOCS1, MOCS3, MPRIP, MRPL16, MRPL2, MT2A, MVD, NDOR1, NDUFAF5, NLN, NOS3, NSDHL, NUDT9, NYX, OLAH, OR10J5, OR6C75, PANK2, PDIA3, PGA4, PGPEP1L, PHLDB1, PKHD1, PLA2G2F, PLCB1, PNMA8B, POLR1A, PPEF1, PPEF2, PPM1F, PREP, PTGES2, PTGIS, PTPN1, PTRH1, PYROXD2, RAB26, RAD51D, RASL11B, REEP5, RND2, RP2, RRH, RRM2B, RTN4IP1, RUSC1, SAMHD1, SCARF1, SDS, SEPTIN10, SERHL2, SERPINB10, SHF, SHMT2, SIRT6, SLC11A2, SLC25A27, SLC25A31, SLC27A1, SLC29A3, SLC35A5, SLC35F1, SLC45A2, SLC6A3, SLC9A5, SLC9C2, SPAG17, STRIP2, SULT1C2, TAT, TCEANC2, TCERG1, TDRD15, TESMIN, TIMP1, TK1, TKFC, TMPRSS13, TOMM20, TOP1, TPSD1, TUBB4B, TUFM, TYR, UBE2D3, UEVLD, UGT1A10, UGT1A9, UGT2B7, UGT3A1, UTS2R, VAMP8, VARS1, VHL, WDR5B, ZBTB14, ZSWIM6

Column: FSN3-13-e70239-s001.xlsx-2-Unnamed_11
Genes (213): ABCA13, ABCC10, ABHD13, ACHE, ACOD1, ADGRL2, ADHFE1, AGMO, AKR1C1, ALDH8A1, ALDH9A1, ALDOB, ALOX15B, AMPD1, AMPD2, AMY1A, AMY1B, ARF5, ARHGDIB, ATP12A, ATP7A, BCO2, BDNF, BLM, C2, C2orf81, CAMK4, CAMTA1, CAPNS1, CASP2, CCKAR, CCNP, CERS2, CERS4, CGAS, CHD3, CHPT1, CHRM4, CKAP2, CLASRP, CLEC2A, CLTRN, COQ6, COQ7, CPSF4, CRBN, CREBBP, CRK, CRMP1, CRP, CTBP1, CTNND1, CTSD, CTSF, CTSW, CTSZ, CYB5B, CYB5R1, CYGB, CYP26A1, CYP2S1, CYP3A5, DDX4, DECR1, DHCR24, DNAJB5, EDDM3A, EDNRB, EFHD2, EIF4A1, ENO1, ENO4, EP300, ERCC6L, ETNPPL, EZH2, F2, FBXO2, FDPS, FH, FLT3, FOXD2, FPGS, GABBR1, GAPDHS, GBF1, GGPS1, GNRH1, GPHN, GRHPR, GRPEL2, GSTO1, HADHA, HIP1R, HKDC1, HM13, HNRNPM, HSD17B14, HSD17B4, HSD3B7, HTRA2, HYAL1, IBA57, IFI44L, IRAK1, KLHL27, KLK8, KPNB1, KRAS, LARGE1, LDLR, LEPR, LIAS, LIPF, MAPK10, MARCHF6, MBNL2, MCEE, MED17, MEMO1, METTL21C, MRPL2, MRPS7, MT-ND5, MTDH, MTOR, MYORG, NDUFA11, NHP2, NKX3-2, NLRP3, OR4K15, OR6C3, OXSM, PAAF1, PCSK1, PEBP1, PGD, PIGA, PLA2G15, PLCB1, PLD6, POR, POTEI, PPIF, PPIG, PPIL6, PPP1R14B, PRDM10, PRDX2, PRKACB, PRKAR2A, PRKAR2B, PRKCA, PRPF6, PTCH1, PTP4A2, QPRT, REV1, RRM2B, RSKR, RTN4IP1, RUSC1, SAC3D1, SAMM50, SAR1B, SARS2, SCPEP1, SDS, SET, SHB, SHPK, SIRT1, SIRT6, SLC11A2, SLC25A11, SLC30A3, SLC30A4, SLC35F1, SLC35F5, SLC6A13, SLC9A2, SMARCAL1, SMYD5, SOD1, SRM, SSTR4, STARD7, TAL1, TAP2, TBC1D10A, TBCB, TDRD9, TMEM160, TOP1, TOP2B, TP53, TRIOBP, TRPA1, TUBB4B, TUBG1, TYR, UBE2M, UBE4B, UGT1A3, UGT1A7, UGT1A9, UMPS, UROC1, UTS2R, VPS4B, XDH, ZNF750

Column: FSN3-13-e70239-s001.xlsx-2-Unnamed_12
Genes (219): AACS, ABCC1, ACHE, ACSL3, ACY1, ADH1A, AGMO, AKR1D1, ALDH1A2, ALDH1B1, ALDH8A1, ALOX12, AMY1B, ANPEP, ANTKMT, AP1B1, APIP, APMAP, ATG2B, ATP7A, AWAT1, BBOX1, BDH2, BLVRB, BRF2, BTRC, C2, C5, C5AR1, CA11, CA8, CALCA, CATSPER3, CCNB2, CD1B, CD2BP2, CDA, CDKN1B, CES1, CES5A, CHMP4B, CLCN7, CLEC2D, CNGA1, COASY, COMTD1, CPNE9, CREBBP, CRISPLD2, CRPPA, CTSK, CXCL12, CYB5R4, CYGB, CYP1A2, CYP20A1, CYP26B1, CYP27A1, CYP2C19, CYP3A5, CYP4Z1, DDX20, DHCR24, DHX16, DHX34, DLG2, DNAJB13, DNAJB9, DNAJC30, DOT1L, DUSP23, EDF1, EIF1AX, ENOSF1, ESR2, ETNPPL, FANCC, FASLG, FKBP3, FKBP7, G6PC1, GALC, GAS7, GATA6, GCDH, GCK, GCLM, GGPS1, GHRL, GLO1, GLUL, GMFB, GNB2, GNRH1, GPHN, GPX2, GPX3, GUCY1A1, GUCY2C, H2BW2, HACL1, HAS2, HDAC6, HDAC8, HPGD, HSF1, HSPA12A, HSPA5, IL21R, IPO5, IRAK1, ISX, ITPR2, KCNAB1, KLF9, KLK8, KY, LAP3, LARS1, LDHAL6A, LEPR, LGALS3, LIN54, MAPK15, MCCC2, MCOLN1, ME2, MECR, MED23, MLLT1, MOCS3, MPRIP, MRPL2, MRPL3, NAT1, NF2, NFATC2IP, NT5E, OR4N2, OR6C65, OXCT2, PANK1, PDGFRA, PDSS2, PFKP, PGA4, PGLYRP2, PIM1, PLCH2, PLD6, PLK1, PMM1, POLR1A, PPEF1, PPIC, PPIL6, PRDX4, PRKACA, PRKAR2B, PRKCH, PROKR1, PRTN3, PSMC6, PTEN, PTPRN2, RAC1, RAD51C, RAD51D, RAX, RNF38, RREB1, RTN4IP1, S100G, SCPEP1, SDS, SERHL2, SERINC1, SERPINB10, SETBP1, SHC2, SIRT6, SLC11A2, SLC25A31, SLC35B2, SLC35F5, SLC36A1, SLC3A1, SLC7A14, SLC9A6, SLC9C1, SMC3, SND1, SPCS3, SRR, SRSF9, SULT2B1, TBC1D2B, TIMP4, TINAGL1, TMPRSS11D, TMPRSS13, TRIM66, TUBA3C, TUBGCP3, TYR, TYW1, UBB, UGT1A5, UGT1A8, UGT1A9, UGT2B28, UGT3A1, UMPS, UROD, VN1R4, ZBTB14, ZC3H8, ZNF483, ZNF768

Column: FSN3-13-e70239-s001.xlsx-2-Unnamed_13
Genes (211): AANAT, ABCA9, ABCC1, ACAT2, ACHE, ACO1, ACP3, ACSM6, ADH1A, ADHFE1, AFG2B, AKR1B15, AKR1E2, ALDH18A1, ALDH1B1, ALDH7A1, ALOX15B, ALOX5, AMPD2, ANTKMT, APOE, ARFGEF1, ARL5B, ATAD5, BACE2, BCHE, BCL2L2, BCL9L, BCO2, BDH2, BEST3, BOLA2, C2, CAPN6, CASP9, CD1C, CD37, CDS2, CERS3, CHMP3, CLEC2A, CNBD2, COQ7, CREBBP, CRISPLD2, CRP, CRPPA, CSNK2A1, CTSC, CYB5R1, CYGB, CYP11B1, CYP20A1, CYP26B1, CYP2D6, CYP3A4, CYP4A22, CYP4F2, CYP4Z1, DECR1, DEGS2, DEK, DEPP1, DHRS7C, DIP2A, DNAJC19, DUOX1, EIF1, ENO4, ENOSF1, FADS2, FDPS, FH, FOXI2, FOXRED1, FRMD5, GADL1, GCK, GGPS1, GNB4, GOT2, GPD1, GPT2, GPX2, GPX3, GPX4, GUCY1A1, HADHA, HAS3, HCFC2, HDAC6, HELB, HMGCL, HMGCR, HSPE1, IFFO2, IGDCC4, IL1A, ITIH6, KIF24, LACTBL1, LARS1, LCK, LCN1, LDHA, LEPR, LYPLA2, MASP1, MASP2, MDH1B, MECP2, MECR, MEMO1, METTL27, MKKS, MKS1, MOK, MRPL13, MRPS15, MTERF1, NAALAD2, NDOR1, NDUFA11, NSDHL, NXNL1, OR2AT4, OR52B2, PANK2, PARVB, PCK1, PCSK1, PDIA3, PDILT, PDK3, PDSS2, PES1, PHGDH, PIGZ, PITRM1, PKM, PLA2G2F, PLAAT5, PLD1, PLD2, POLR3B, POR, POTEI, PQBP1, PRDM10, PRKCA, PROKR1, PSEN2, PTEN, PTGER1, PTPMT1, QSOX2, RABL6, RAP2C, RARS2, RDH10, REM1, REV1, RHBDD2, RND2, RNPEPL1, RPL7A, RPL8, RPLP1, RPS20, RRM2B, RTP1, RUSC1, SBSN, SDAD1, SELENOO, SHD, SLC26A6, SLC30A8, SLC35B2, SLC3A1, SLC47A1, SLC6A19, SLC7A14, SLC7A4, SLC9C1, SPICE1, SPPL3, SPX, SRM, SSTR1, STT3B, STX2, STX4, SULT4A1, TFPI2, TOP2A, TP53, TRIOBP, TRPA1, TUBA3C, TUBB8B, UBE2Z, UBL4B, UGP2, UGT1A5, UGT3A1, VHL, XDH, XXYLT1, ZDHHC8, ZGLP1

Column: FSN3-13-e70239-s001.xlsx-2-Unnamed_14
Genes (209): ABHD12B, ACSM3, ACYP1, ADRA1B, AGPAT2, AK3, ALAD, ALDH1A3, ALG10B, ALOX15B, AMY1C, ANPEP, APIP, ARL5C, ASNS, ATRNL1, BDH2, BRF1, CA7, CACUL1, CAMK1, CAPN9, CCNG1, CCT2, CDC37L1, CDH12, CERS3, CHRM4, CLCN1, CLGN, COMT, COQ7, CORT, CPQ, CPSF4L, CR2, CREBBP, CRISPLD2, CRP, CRPPA, CTH, CTRL, CWC27, CXCL12, CYB5R1, CYP1A2, CYP20A1, CYP26A1, CYP2C19, CYP3A43, CYP4A22, CYP4V2, CYP4Z1, CYP7B1, DDX21, DECR1, DECR2, DEGS1, DEGS2, DIP2A, DNAJB13, DNAJB5, DNAJC24, DOCK9, DPYS, DRC4, DUSP3, EDN3, ENO3, EPAS1, ERCC6L, EXOSC8, FKBP3, FLT4, FMNL2, FMO5, FOLR2, FOXJ2, GFM2, GHRL, GLIPR2, GLYATL1, GNRH1, GOT2, GP1BA, GPHN, GPR39, GPX3, GRPEL1, GRPEL2, GSTA3, GUCY2F, GUSB, HBB, HERPUD1, HLA-DMB, HMGCR, HOGA1, HPSE2, HSD17B2, HSD17B4, IL17D, IL1A, IRAK4, KDM4A, KLHL27, LARS1, LDHAL6A, LDHD, LEPR, LGALS3, LONP2, LYPLA2, MAPK3, MASP1, MED17, MED25, MLLT3, MOGAT1, MTRR, NECAP2, NFATC2IP, NFU1, NHERF1, NKX6-1, NLN, NOS3, NSDHL, ODAM, OR10J1, OR6C65, OSBPL2, PAN2, PANX2, PDSS1, PGA4, PGLYRP4, PIGN, PIWIL2, PKN3, PNPLA6, POMT1, PPIG, PPIH, PPP2R1B, PPTC7, PRCP, PRDX2, PRDX4, PREP, PRKAR2B, PSIP1, PSMA7, PTGDR2, RAD51D, RANBP6, REV1, RPL21, RPL8, RRM2B, SATL1, SGPL1, SHF, SKP1, SLC12A5, SLC32A1, SLC35G1, SLC3A1, SLC6A13, SLC7A14, SLC7A4, SLC9A2, SLC9A5, SLC9B1, SMARCA5, SMS, SMYD5, SRR, STK36, SUGT1, SULT1E1, TATDN1, TF, THOP1, TIGAR, TNFRSF10B, TOP1, TP53, TPI1, TPPP, TRHDE, TTLL5, TTR, TUBB4B, TUT7, TXN, TXN2, TXNRD1, TYMS, TYW1, UBE2B, UBE2D1, UGT1A3, UGT1A6, UGT1A9, UGT3A1, UMPS, VAMP1, YJU2

Column: FSN3-13-e70239-s001.xlsx-2-Unnamed_15
Genes (200): ABCA13, ABHD17A, ACMSD, ACR, ACSL3, ACSM6, ACTRT1, ADAP2, ADH1A, AKR1C2, ALDH1A2, ALDH1B1, ALDH2, AMY1C, ARFGEF2, ARL17A, ASNS, AWAT2, BBS10, BUD23, C2, CA3, CAPN15, CASK, CBR4, CCR9, CCT3, CD99, CDC42BPB, CDCA7, CFP, CHD2, CLEC1A, CLSTN2, CLXN, COG2, COMT, CRP, CRPPA, CTRL, CWC27, CYP1A2, CYP20A1, CYP2C8, CYP2D6, CYP2W1, CYP3A4, CYP4A22, CYP4X1, DDX5, DECR1, DHCR24, DHDDS, DHX38, DIP2A, DNAJB13, E2F3, EBF1, EBF2, ENOSF1, EPRS1, EXOSC8, F11, F2, FBLN1, FBXW12, FDPS, FMO5, FPGT, GAPDHS, GCLC, GCLM, GGPS1, GLTP, GMPPB, GNAT1, GNB2, GNL2, GOT2, GPAM, GPHN, GPX2, GRPEL2, H3C14, HAS1, HLA-DMB, HOXB7, HPGDS, HPSE2, HSPA1B, HSPA4, HSPA5, IDI1, INHA, JADE1, KCNK6, KDR, KIF13A, KLHL2, KLRB1, KPNB1, KRT74, LEPR, LHX4, MAP3K15, MAPK12, MC2R, MDH1B, MDH2, MEMO1, MEST, METAP1D, MICAL1, MLF1, MPP3, MT-ND5, MVD, NAGS, NCOR2, NOMO1, NSDHL, NUP133, OR10J1, OR2AT4, OR5K1, P4HTM, PANK2, PDIA3, PDK4, PGLS, PLD2, PM20D2, POLK, POLR1C, POLR1D, POR, PPIL1, PPIL6, PPP2R1B, PRDX3, PRKCA, PSMA8, PSPC1, PTGER1, R3HDML, RAB6C, RAC1, RAD51D, RBM43, RDH5, RELA, RGS14, RNF113B, RNF215, RPE65, RPL13A, RPL8, RPLP1, RTN4IP1, S100G, SBSN, SDS, SEC61A1, SERHL2, SHC2, SHD, SI, SIRT3, SLC29A3, SLC35B2, SLC47A1, SLC9C2, SLCO2B1, SMARCA2, SORD, SPAG17, STT3B, TATDN1, TBXAS1, TDRD12, TF, TFG, TGDS, THUMPD1, TMEM37, TMPRSS13, TOP1, TOP1MT, TP53, TPI1, TRAP1, TRPA1, TUFM, TVP23B, UBE2G1, UGT1A3, UGT2B28, UMPS, WDR44, ZIC4

Column: FSN3-13-e70239-s001.xlsx-2-Unnamed_16
Genes (198): ABCC4, ABHD12B, ACHE, ACO2, ACTC1, ADA, ADGRE1, ADK, ADRB2, AHR, AKR1B1, AKR7A2, ALDH8A1, APLP2, ARL5B, ARL5C, ARSA, ATP1A2, ATP1A4, ATP2B4, BDH2, BOLA3, C3orf52, CDA, CENPE, CES5A, CGAS, CH25H, CHM, CHRD, CHRM4, CIAO3, CLGN, CLIC5, COQ7, CPQ, CRISPLD2, CSK, CTH, CTSL, CTSO, CYB5R1, CYB5R4, CYCS, CYP20A1, CYP2J2, CYP2S1, CYP2W1, CYP4B1, CYP4F2, CYP4V2, CYP4X1, CYP4Z1, CYP51A1, DCLRE1B, DDX39A, DDX39B, DECR1, DEFB1, DHCR24, DHDDS, DHODH, DNTT, DPYSL5, EHBP1, EHD4, EHHADH, ELAVL4, ENO4, ETNK1, F11, FADS2, FASLG, FDPS, FDX1, FKBP7, FMNL3, FMO4, FMO5, FOXD4L5, FOXJ2, G6PC1, G6PD, GAD1, GCLC, GDA, GFOD2, GGPS1, GJA4, GPHN, GPX2, GPX3, GSPT2, HBA2, HGF, HMGCR, HNRNPM, HSD17B11, HSD3B7, HSP90AA1, HSPA5, HTR1B, IDI1, IFNG, IGLL5, IL17A, ILKAP, IRAK2, IRAK4, KLK8, KRT5, LCAT, LEPR, LIPM, LOC102724197, LRTOMT, LSM1, MAPK1, MAPK6, MARS2, MASP2, MTERF1, MVD, MYB, NAGS, NF2, NOX5, NPM1, NUS1, OR10J5, P4HA1, PCK1, PDILT, PDSS2, PFKFB4, PGA3, PGD, PGK1, PJA1, PLCB1, PLCD4, PNMA8B, POLR1C, POT1, POTEI, PPAT, PPEF2, PPIL1, PRKAR2A, PRKAR2B, PRKCA, PRKG2, PRTN3, PSMC5, PSMD9, PTPRG, PTPRN2, RAB6C, RAP2C, RDH10, RNF113B, RPL13, RPL13A, SAG, SDAD1, SDHC, SDS, SERHL2, SETD2, SHE, SLC25A30, SLC25A6, SLC2A13, SLC35A1, SMARCA2, SMYD2, SORD, SRM, SRSF9, STARD9, STX3, TANC2, TATDN1, TBL1X, TF, TGDS, TLL1, TNS2, TP53, TRPV1, TYW1, UBXN2B, UGCG, UGT1A5, UGT2B28, VCP, WDR59, XDH

Column: FSN3-13-e70239-s001.xlsx-2-Unnamed_17
Genes (192): ABCC10, ACAA1, ACOXL, ACSL3, ACTRT1, AFG1L, AKR1C3, ALDH18A1, ALDH1L2, ALPI, AMPD3, APOE, ARL5C, ASNS, ATPAF2, AVPR1B, B3GALNT2, BMP7, BOLA3, BRF2, CA11, CAPNS1, CASP8, CCNC, CCR1, CCT3, CD19, CD1C, CDA, CDC14B, CH25H, CHRM5, CLDN11, CLIC2, CNGA4, CNNM4, CPNE5, CRISPLD1, CRY1, CTBP1, CTSF, CTSL, CYB5R4, CYP1A2, CYP26B1, CYP27A1, CYP2D6, CYP3A4, CYP4F2, CYP4X1, CYSLTR2, DECR1, DHCR24, DHFR, DHODH, DIP2A, DRC4, DUSP4, E2F6, EEF2K, EHHADH, ENO1, ENO3, EPHB4, ERAP2, ERI2, F11, F2, FAAH, FAP, FBXO45, FFAR4, FXN, G6PC1, GAA, GAPDHS, GCA, GET1, GFM2, GFOD2, GLO1, GLRA3, GNB4, GOT2, GPD1, GPR173, GPR68, GPR87, GPX2, GPX3, GRPEL1, H2AC12, HACL1, HBA2, HDHD3, HGF, HMGCL, IDH3A, IDI1, IFI44L, INHA, IPO7, IRAK3, IRAK4, IRS1, KCNAB2, KCNH1, KIF22, KLHL38, KLK4, KLRG1, LEF1, LEPR, LIPJ, LOC102724197, LPCAT1, MAPK13, MDH1, MFSD2A, MICAL2, MLH1, MOCS3, MT2A, MTARC1, MTRR, MUL1, MVD, NFE2L2, NLRP3, NOVA1, NR5A2, PANK3, PDCD6IP, PDIA3, PGS1, PNMA8B, PPEF2, PPP1R16B, PRSS27, PSMC4, PTDSS1, R3HDML, RAC3, RAP2C, RB1, RFC1, RNASEH2A, RPL10A, RRM1, RXRG, SGPP2, SI, SIRT3, SLC1A4, SLC26A11, SLC2A12, SLC31A1, SLC39A9, SLC47A1, SLC6A19, SLC6A2, SLC9A2, SLC9C1, SMS, SMYD4, SOD1, SRD5A1, STRIP2, STT3B, SUCLG1, SULT1C4, TKTL1, TMPRSS13, TNFRSF10A, TOP1, TOP2B, TP53, TRHDE, TSR3, TUBA3C, TUBG1, TYRP1, UBA6, UBE2D4, UBE2K, UCK2, UGT2B28, UGT3A1, VAMP1, YARS1, YBX2, ZBTB20

Column: FSN3-13-e70239-s001.xlsx-2-Unnamed_18
Genes (194): ABCB5, ACSM1, ACSM2B, ACSM6, ACTC1, ACTR2, ACTRT2, ADA, AGPS, AGRP, ALDH1L2, ALDH9A1, ALOX15B, AMPD3, ANO7, ANTKMT, ARHGDIA, ARL17A, ARL5C, ARSA, ARSG, ASMTL, ASPN, BAAT, BDH2, BOLL, CA8, CCNA1, CCNI, CD109, CEBPZ, CENPE, CERS5, CGAS, CHD4, CLEC1A, COLQ, COQ7, CP, CRK, CTBP1, CTSF, CTSO, CTSS, CXCL8, CYB5R4, CYP26A1, CYP26B1, CYP2W1, CYP4A22, CYP4B1, CYP4F2, CYP4F3, CYP4V2, DDX18, DECR1, DHX15, DHX35, DLG1, DNAJB14, DPYSL4, DRC4, DYM, E2F5, ELAVL1, ENPEP, EPHA1, EPHA8, ESS2, EXOSC8, EXOSC9, F13B, FETUB, FH, FRMD3, FUT8, GABRG2, GALM, GAPDHS, GCK, GDA, GFM2, GNAQ, GOT2, GPR142, GPR39, GRIA4, GRIN2C, H1-2, H2BW2, HBA2, HDC, HGS, HNRNPD, HSD17B11, HSDL2, HSPA4, HSPE1, HTRA1, IGFBP2, IRAK2, KCNA4, KCNH1, KDSR, KRT74, LCTL, LDHA, LDHAL6B, LEPR, LGALS3, LOC102724197, LONP1, LZTR1, MRPS10, MT-ND5, MTRR, MVD, NMRK1, OCA2, OPRD1, OR6C6, PDE10A, PDP2, PDSS2, PFKFB4, PGA5, PGK2, PHYH, PIAS2, PIGA, PM20D2, POLH, POLK, POR, PPEF1, PPIL6, PPTC7, PRDM10, PRKAR2B, PRKCA, PRSS53, PSMA7, RAD54L, REV1, RHOD, RNF130, RPS16, RRAGB, RTN4IP1, RUSC1, SAMHD1, SCARF1, SCNN1G, SDC2, SDS, SEC22C, SETDB1, SETX, SIRT3, SLC25A5, SLC33A2, SLC3A1, SLC3A2, SLC7A2, SLC9A5, SLC9A6, SLC9C1, SOD1, SPEG, SRSF9, TAS2R16, TAT, TEP1, TERT, TGM2, THOP1, TIMP1, TMEM87B, TMPRSS11F, TMPRSS13, TOP2A, TP53, TRIM4, TSHZ3, TUBB6, TYRP1, UBE2U, UGT1A3, UGT1A6, UGT1A9, UGT2B10, UTS2R, VAMP3, VAT1L

Column: FSN3-13-e70239-s001.xlsx-2-Unnamed_19
Genes (194): ABHD12B, ACAT1, ACER3, ACTC1, ADA, AGRP, AHR, AKR1B1, ALDH2, ALDH8A1, ALPG, AMIGO2, AMPD2, ANPEP, APLP1, APOE, BCAT2, BCO2, BDH2, BFSP2, C1GALT1C1, C4B, CA12, CA8, CAMK1, CAPN3, CASP3, CCNA2, CDC37L1, CLGN, COPS4, COQ7, CPZ, CRISP1, CSHL1, CYP11B1, CYP1A2, CYP20A1, CYP21A2, CYP26B1, CYP2C8, CYP3A4, CYP4B1, DDX17, DDX59, DECR1, DHDH, DHX33, DIP2A, DIP2C, DISP1, DNAJB13, DPYSL2, EBPL, EHD2, EIF1AX, EIF2AK3, EPHA8, EXT1, EZH1, FMO3, FZD1, GABRA6, GJA1, GLRX2, GLUL, GNPNAT1, GPD1, GPR139, GPR173, GPT, GPX2, GPX5, GRIA4, GSPT1, HACD3, HACL1, HMGCR, HSD17B4, HSFX1, HSPA5, IFFO2, IL1B, IPO5, IRAK1, KCNK16, KCNT2, KCNU1, KIF2B, KLK4, KLK8, KRT78, LCMT2, LEPR, LIN9, LIPK, LOC102724197, LPCAT1, MACROH2A2, MAP1LC3A, MAP1LC3C, MCEE, MDH2, MECR, MEMO1, MGAM, MGLL, MLH1, MOXD1, MT-ND1, MUL1, MVD, MYBL2, NAPSA, NDUFB7, NIT1, NLGN3, NLN, NPAS3, OC90, OCA2, OTOF, PANX3, PCDHGA1, PCYOX1, PFKFB2, PGA3, PGM3, PIGA, PIRT, PLPP3, PPARD, PPARGC1A, PPIH, PPP3R2, PROKR1, PRRX2, PRSS21, PRSS27, PSMA8, PSMC5, PTPN22, R3HDML, RABL6, RAP2C, RFC2, RNF157, RPIA, RPS12, RPS7, SCNN1A, SERPINA3, SERPINA5, SERPINI1, SHE, SLC25A37, SLC26A11, SLC2A13, SLC6A1, SLC9A4, SLC9B1, SMAD6, SND1, SOD1, SPEN, SPICE1, SRR, SULT1C3, TAAR6, TAP2, TAS2R40, TATDN1, TF, TKFC, TP53, TP53I3, TPI1, TRAP1, TRHDE, TTLL1, TUBA4A, TUBB1, TXNRD1, TYW1, UBE2U, UBIAD1, UBR5, UBXN2B, UGT1A5, VAMP8, VAT1, VAT1L, WDR44, YME1L1
